Paper: PMC5515959
Gene lists read by software from the paper's tables and supplementary files (Rummagene). Names were converted to human gene symbols, whatever the organism studied; row order is not kept.

Column: 41598_2017_6202_MOESM3_ESM.xls-Uniq_Pep-GS; 41598_2017_6202_MOESM3_ESM.xls-All_Peptides_with_N_GR-GS
Caption: identification of deamidation sites. By applying a 5ppm precursor ion tolerance and #13C of **2**  Supplementary Data 2
Genes (30): A2M, APOD, CCN5, CRKL, DUSP3, EMILIN1, F9, FBN1, FCGBP, FGB, FGG, FN1, FNDC1, FRMD4B, HAPLN1, HSPA1B, HSPA5, LAMC1, LOXL1, MYOZ1, PLEC, PLEK, PLG, PPL, PTMA, SH3KBP1, SHANK2, SYNE1, TBC1D1, TNC

Column: 41598_2017_6202_MOESM3_ESM.xls-NRG_deamidation-GS; 41598_2017_6202_MOESM3_ESM.xls-Table_summary_numbers-Gene_Name; 41598_2017_Article_6202.nxml--Gene
Caption: identification of deamidation sites. By applying a 5ppm precursor ion tolerance and #13C of **2**  Supplementary Data 2
Genes (24): A2M, APOD, CCN5, DUSP3, EMILIN1, F9, FBN1, FGG, FN1, HAPLN1, HSPA1B, HSPA5, LAMC1, LOXL1, PLEC, PLEK, PLG, PPL, PTMA, SH3KBP1, SHANK2, SYNE1, TBC1D1, TNC
